Source: Rummagene, which extracts columns of genes from supplementary tables. Genes are given as human symbols even where the study used another organism, and not in the table's order.

Genes (10): ERBB4 KIT FGFR1 PDGFRB FLT1 IGF1R ERBB2 MET EGFR SRC
Column: main.nxml--Kinase

Paper: PMC6900553
